Paper: PMC6959272
Source: Rummagene, which extracts columns of genes from supplementary tables. Genes are given as human symbols even where the study used another organism, and not in the table's order.

Column: 41467_2019_13624_MOESM7_ESM.xlsx-Sheet1-Gene
Caption: multiple comparisons based on results obtained from repeated simulations (see Methods). See Supplementary Data **6**  Supplementary Dataset 6
Genes (16): NEBL, MGAM, IPO5, CREB1, SLC8A1, BCAS1, IRAK1BP1, ZNF518B, CCDC50, SFMBT1, MAGI1, ERBB4, NBPF20, NME7, ANKFN1, EYS

Column: 41467_2019_13624_MOESM8_ESM.xlsx-Sheet5-Gene_Name
Caption: high levels in malignant cells from these sites (Supplementary Fig. 8 and Supplementary Data **7**)  Supplementary Dataset 7
Genes (14): AXIN2, MAPK8IP3, IKZF1, TCERG1L, BEND4, GPR155, HSPA9, SLC7A10, SLC35F2, TRIB1, MYO7B, TDRD3, MYCN, CD44

Column: 41467_2019_13624_MOESM6_ESM.xlsx-Sheet1-Gene
Caption: multiple comparisons based on results obtained from repeated simulations (see Methods). See Supplementary Data **5**  Supplementary Dataset 5
Genes (55): IRF2BPL, CDH11, ZNF737, NMU, SOX8, ADAMTSL4, XRN1, MAPK8IP3, TCERG1L, SIK1, RASSF2, NBPF1, RNF212, HELZ2, AGPAT2, SPINT4, ABCD3, MYCN, CYTIP, PEBP4, TRIB1, RASSF7, POU2AF2, ITGB8, ELAVL2, FAM120B, HSPA9, USP3, SLC38A10, FLRT2, SLC30A9, CCDC88C, ZPLD1, SGCZ, CARD19, LPCAT1, ADK, UCP2, ETS1, SLIT3, REDIC1, SLC35F2, SUMF1, TCF15, ALG10, DACH1, NR1D1, TDRD3, GRK6, PALM, MIDEAS, TNFAIP8, IFTAP, SLC38A11, CDC5L

Column: 41467_2019_13624_MOESM1_ESM.docx-0-RefSeq_Gene
Caption: LRRs were used for CNV calls on the aCGH platforms (N = 48,707), see **Supplementary Methods**  Supplementary Information
Genes (28): ANTXRL, EPHA3, ZWINT, FAM20C, DAD1, DTWD2, POM121L12, HLA-B, KANSL1, IRAK1BP1, GOLGA8A, MGAM, HTR1B, SLC8A1, EGFL7, OTOL1, DOK6, MSR1, MAGI1, RIOK2, MCPH1, FAM181B, SFMBT1, CREB1, ZNF518B, CCDC102B, TECRL, CSMD1

Column: 41467_2019_13624_MOESM1_ESM.docx-1-RefSeqGene
Caption: LRRs were used for CNV calls on the aCGH platforms (N = 48,707), see **Supplementary Methods**  Supplementary Information
Genes (27): HCN1, DPY19L2, DLG1, KCNT2, CDC42BPA, ZNF506, TRIB1, EFCAB13, HSPA9, TMTC2, SNX29, TBC1D5, SETMAR, VPS13C, ANTXRL, KIAA1958, CATSPER3, ULK4, SOX4, HIF1A, LRRTM4, ZNF217, KLF6, OR12D3, LRRN1, LINGO2, TDRD3

Column: 41467_2019_Article_13624.nxml--Gene_name
Caption: those that map to known genes reported by GWAS or other association studies (Table **2**)  Homozygous deletion CNVRs associated with a major disease categoryOR4C6BC041900AX747165, BC015860NME7IPO5EYSYTHDC2LEPREL1PPFIBP1BC073807BC044609FXYD5LEO1DQ584669
Genes (9): FXYD5, OR4C6, EYS, PPFIBP1, P3H2, IPO5, LEO1, YTHDC2, NME7
